Gene lists read by software from the paper's tables and supplementary files (Rummagene). Names were converted to human gene symbols, whatever the organism studied; row order is not kept.

Genes (42): GSTA1 GSTA2 GSTO1 HMMR IMPG2 KIF11 KLF4 KRT12 KRT5 KRT6A KRT6B LCE3A LCN2 LGSN LIPM LMO7 LRR1 LY6G6C LYPD2 LYPD3 MAL MAL2 MDGA2 MUC4 NCAPG NCAPG2 NDC80 NEUROD1 NEUROD4 NOVA1 NRXN3 NUDT10 OPN1SW OTOR PBK PCDHB3 POF1B PROX1 PSCA PTPN3 RPE65 S100A14
Column: opth-6-817.pdf-3-Table_1_Continued_1

Genes (130): ABCD2 ADAM12 ADGRB3 ADH1A ALDH3A1 ANXA8 AP1S2 APOD ARHGEF3 BUB1 CABP5 CALB1 CALML3 CAPNS2 CCNB1 CDH9 CENPF CENPH CENPK CES3 CHD7 CRYAA CRYBA1 CRYBA2 CRYBA4 CRYBB2 CRYGB CRYGC CRYGD CRYGS DCN DCT DPT DSC2 DSC3 DSG3 DSP ELF3 EMCN EPHA7 ESRP1 FABP7 FAT3 FGFBP1 FSTL5 GABRA1 GABRB2 GABRG2 GEN1 GP2 GPX3 GRIA2 GSTA1 GSTA2 GSTO1 HMMR IMPG2 KIF11 KLF4 KNL1 KRT12 KRT4 KRT5 KRT6A KRT6B LCE3A LCN2 LGI1 LGSN LIPM LMO7 LRR1 LY6G6C LYPD2 LYPD3 MAL MAL2 MASTL MDGA2 MGP MLANA MNS1 MUC4 NCAPG NCAPG2 NDC80 NEUROD1 NEUROD4 NOVA1 NRXN3 NUDT10 NUF2 OPN1MW OPN1SW OPTC OTOR PBK PCDHB3 PENK PIEZO2 POF1B PROX1 PSCA PTPN3 RDH12 RPE65 S100A14 SCG3 SCIN SCN2A SERPINB5 SGO2 SHCBP1 SI SLC28A3 SLC6A14 SLURP1 SPINK5 SULF2 TACSTD2 TDRKH TMPRSS11B TMPRSS11E TNS4 TOP2A TRDN TRIM29 TUBB3 TYRP1 UPK1B
Column: opth-6-817.nxml--Region
Caption: involved in networks associated with proliferation, apoptosis, migration, hypoxia, and cellular growth were upregulated (**Table 2**)  Genes involved in angiogenesis, hypoxia, cellular metabolism, and apoptosis with ≥2-fold difference in expression between the three treatment groups6 vs 0CRYGSCRYAAPSCACALML3GSTA1DCT

Genes (6): CALML3 CRYAA CRYGS DCT GSTA1 PSCA
Column: opth-6-817.nxml--Gene

Paper: PMC3373226
